Paper: PMC3866152
Source: Rummagene, which extracts columns of genes from supplementary tables. Genes are given as human symbols even where the study used another organism, and not in the table's order.

Column: pone.0084639.s001.docx-0-Gene-Gene_Network
Caption: **Table D**  Table A: Top 25 genes by degree centrality and associated disease categories in both network. Table B: Top 25 genes by betweenness centrality and associated disease categories in both network. Table C: Top 25 genes by Pagerank and associated disease categories in both network. Table D: In Gene-Gene network, associated disease and representative gene in each cluster. Table E: In Gene-Citation-Gene network, associated disease and representative gene in each cluster.(DOCX)  Click here for additional data file
Genes (8): CLOCK, E2F1, RAD51, RAC1, TP53, TERF2IP, MYC, PLK1

Column: pone.0084639.s001.docx-0-Gene-Citation-Gene_Network
Genes (15): BUB1, MDM2, CTCF, PRKN, SOX2, DMC1, MYC, TP53, PAX6, PLK1, RAD9A, SIRT1, PINK1, CLOCK, RAD51

Column: pone.0084639.s001.docx-1-Gene-Gene_Network
Genes (25): CTCF, HDAC1, E2F1, WWOX, RAC1, SMAD3, TP53BP1, PLK1, WBP4, TP53, KLF4, BUB1B, NR4A1, SETD2, MITF, SOX2, MYC, PTEN, TERF2IP, SOCS3, CLOCK, RAD9A, RHOD, PAX6, RAD51

Column: pone.0084639.s001.docx-1-Gene-Citation-Gene_Network
Genes (25): MYC, CLOCK, TP53, FOLH1, BCL2, TFAP2A, SOX2, POU2F1, SGK1, PAX6, FGF8, GATD3, RAD9A, NOTCH1, CTCF, YY1, PINK1, KMT2A, GRN, RHOD, SIRT1, PLK1, RAD51, ARX, SENP2

Column: pone.0084639.s001.docx-2-Gene-Gene_Network
Genes (25): MDM2, RAD51, CDKN2A, SETD2, RAC1, MYC, TP53, E2F1, UPF1, SOX2, POU5F1, PINK1, PRKN, DMC1, MXI1, CLOCK, PLK1, NANOG, BCL2, CTCF, CDC20, SOX9, MYD88, TERF2IP, RAB5A

Column: pone.0084639.s001.docx-2-Gene-Citation-Gene_Network
Genes (25): MDM4, TXN, POU5F1, RPGR, PRKN, NOX4, CLOCK, MYC, CTCF, RAD9A, SOX2, MDM2, PINK1, PLK1, BCL2, PAX3, TP73, TP53, RAD51, KMT2A, DMC1, TDRD3, TP63, RAB5A, PAX6

Column: pone.0084639.nxml--Gene-Gene_Network
Caption: unlike degree centrality, focuses on the nodes extensibility of influence over the entire network. **Table 5**  Top 25 genes by closeness centrality and associated GAD disease categoryGeneSH2B3OLIG2BLCAPBMP4RPGRIP1LRCC1RAB3IPRAB8ACEP290ALKBH1KDM5AKDM4AKDM4CJARID2RPH3ARPS6KB1NPR1RICTORNPRL2NPR2SPSB1SPSB2SPSB4KDM6AIRS2
Genes (25): RAD52, DNMT3A, E2F1, BCL2, CDKN2A, HRAS, TP73, MDM2, BUB1B, RAD51, CLOCK, SOX2, MXI1, DNMT3B, ATR, CHEK2, PRKN, POU5F1, NANOG, TP53, MYC, TP63, DMC1, PINK1, CDC20

Column: pone.0084639.nxml--Unnamed_3
Genes (25): KDM6A, NPR1, NPR2, BLCAP, SPSB1, CEP290, JARID2, RPH3A, SPSB4, NPRL2, IRS2, RCC1, KDM4A, RICTOR, RAB3IP, KDM5A, SPSB2, RAB8A, BMP4, RPGRIP1L, ALKBH1, OLIG2, KDM4C, SH2B3, RPS6KB1

Column: pone.0084639.nxml--Unnamed_0
Genes (25): EIF4G1, KCNE1, NDEL1, CHL1, CDKAL1, NPAT, FEN1, HHEX, PIF1, ELSPBP1, MAP1A, MYOG, IFT54, IGF2BP2, MEF2C, NEUROG1, CYBB, DISC1, SLC30A8, DNA2, FTO, NDE1, OTX1, MC4R, MSX2
